Paper: PMC12822184 (part 4 of 4)
Gene lists read by software from the paper's tables and supplementary files (Rummagene). Names were converted to human gene symbols, whatever the organism studied; row order is not kept.

Column: 13046_2025_3586_MOESM3_ESM.xlsx-NOZ-R_vs_NOZ-Unnamed_1
Genes (2254): HOXC6, RPA1, IL37, SLC6A16, TSSK6, CYSRT1, POU2F2, GPRC5C, SMIM1, PAQR8, KCNJ5, FDPS, LMNB2, ANK1, SAMD9, LRRC32, NCAPH2, GRIN3B, CFAP184, CCNE1, VAT1L, GADD45A, PRAP1, TPM1, TRPV6, ASB16, NUP155, SIRT5, PRTN3, ARSI, EMX1, NKX3-1, ABCA1, SLC39A8, SIX3, SEMA3B, FAM156B, FLT1, ERN1, USP25, ANKRD33B, VMAC, VEGFA, ALDOC, TMEM190, CTSH, ALPI, IL1B, C9orf50, APLN, FBLN1, ERMP1, FAM78A, KBTBD8, KLK8, SGK2, FOXRED2, LKAAEAR1, LURAP1L, AKAP19, PCDHGA4, FGF3, C2orf72, ZNF682, ZFAND1, PRKG2, KLHDC1, NRM, MEOX1, IGF1R, ATF5, DLGAP3, DGCR6L, SYNM, RBPMS2, ZP1, ZSCAN31, TNC, FAM229B, ARHGAP30, MGLL, KLF9, ADI1, JUN, NAT16, PLCB2, DNAH10, PHLDB2, SAMD15, NTN1, KIF4A, ITM2C, ETNPPL, JAKMIP1, PMEL, SEPTIN3, CFAP157, CIB2, TUBA4A, RAET1L, ZP3, CCN3, ARHGAP9, NDUFS6, PSD2, SHMT1, TNFAIP8, HK2, PCDHB13, LNP1, PPARD, PIMREG, TMEM139, CLN6, TNIP1, PRICKLE2, PTGER1, KRT13, IRAG1, CAP2, FGF9, ABCG4, RAB33A, NEDD8-MDP1, BMF, TRMT9B, PIK3IP1, CBX5, NME1, GPRASP2, PPM1J, RBCK1, BUB1, ATP2A3, P2RY11, INSL3, CNIH3, PAM, IL2RA, KATNAL1, FBXO5, GMNN, RHBDF2, CDC6, IZUMO4, LTBP4, COL6A3, APOBEC3B, FEN1, MYLK, ATF7-NPFF, MSH2, NIPAL4, ATF4, CACNA2D4, UFSP1, CIMAP3, C1QTNF1, CKS1B, CLMN, SCN5A, SLC4A8, TMEM98, TNXB, STOX1, TK1, SYNPO, PLD1, CACNA1F, UBE2C, SIAH2, GOLGA6L2, FAIM2, CCDC14, IL22RA1, PADI3, AHNAK2, TNFRSF18, ARHGEF38, BRI3BP, BEST1, CTSE, SRPX2, ANKRD24, NLRP1, GARIN1A, IGFL2, SULT1A2, PARP1, SLC9A8, IER3, ACSS2, RNASE1, PRIMA1, KIRREL2, SPMAP2, ZNF37A, GSTCD, COPS3, NEK10, NPR2, GALNT9, RFWD3, BACH2, LPCAT4, CAB39L, CHRM5, PLA2G4C, CALHM3, NCAPG2, SYTL2, CADPS, S100P, CCDC180, KRT71, DDIT4, ZCWPW2, BCL2L14, FHOD3, ABCA3, ADGRB1, CAPN5, SNPH, TDRD12, SAXO4, ZNF331, TFF2, LRR1, SERPINA3, MYO1E, SH3KBP1, TMPO, MAP1A, TBX1, CENPH, CFL1, UBR7, EHF, SERPINE1, SLCO2A1, LZTS1, IFRD1, MYO15B, ALG6, TRIM45, CRYBG1, MAFF, NTN5, ARRDC3, DHCR7, TSPAN1, ISM1, ITGAX, ZBED2, PROZ, ENHO, SLC44A2, ODAD3, TCTA, PROB1, KCNA6, ALDH1L1, THEM5, LCN2, HMGB2, SKAP1, SLC7A10, KIFC1, SOX18, LRIG3, ARPC4-TTLL3, SLC38A1, CAMK2N1, FOXN4, HSD11B1L, SLC25A10, BATF, FHIT, TEX52, ATAD2, GPER1, KDM6B, ZNF497, RASL11B, SYDE1, H2AX, IGF2, RASL11A, CDKL3, HMGB1, LCP1, BLM, PLEKHD1, SCART1, UBXN11, HTR1D, TSC22D3, AZIN2, NOXA1, SMIM32, SMYD3, TNFRSF6B, IGFLR1, DHRS2, CHAF1A, RAD54B, MKX, TMPRSS9, PSG11, RAB43, NBN, NHLRC4, ZNG1F, FAM20C, CENPM, PSG1, RASA4B, CKLF-CMTM1, GRB10, DZIP3, AK9, MMP28, PRRX2, SECTM1, SLC1A3, GNG11, DBP, CFAP206, AP1S3, PRSS36, SLC25A18, F2R, OXTR, CAPN3, SOX1, GJB3, BMP4, PHOSPHO1, CCDC150, CD163L1, RPS6KA2, CA14, SCUBE3, MELK, KLF7, CEMP1, RAB15, F13A1, SLC15A3, CHST7, SLC45A1, SEPHS1, FGF18, RGS5, BICRAL, COMMD4, POU3F3, IL36R, SDSL, CENPI, CBFA2T3, SHPK, C5, KIF4B, CDKN2C, FAM169A, MAGEA2, MYCBP, CBLB, NECTIN4, IGFBPL1, PDE1B, GADD45G, CBX1, APLNR, NASP, RASSF2, ADAMTS19, PIWIL4, SMPD1, OLFM2, FBXW10B, DNAJB4, ACOX2, KLHDC7B, OBSCN, SLC2A1, LYG2, ARHGAP19, DHH, PCSK9, CYP26A1, CCDC184, DDIT4L, TP53AIP1, KCNG3, RAB31, H2AC25, DTYMK, APP, LRFN1, MXI1, CCDC34, BFSP1, KRTAP5-1, NOSTRIN, DNAAF11, CCND2, FNDC11, RAD51C, NEURL1B, BCL7C, ESM1, TOP2A, FSBP, CENPP, KRT38, CMTM3, TICRR, KCNH2, PALM3, SLC8A2, LRP2, KIF21B, ARHGAP33, CCHCR1, HCN2, DUSP15, BEST2, SMPDL3B, CCNB1IP1, SPANXB1, UBAP2L, ARMCX2, CABP7, DPYSL5, GPR55, PCED1B, NCAPH, CPAMD8, GLI1, ZNF10, GPR119, GAB3, ACTL10, RNF112, BRME1, CENPS-CORT, GPR17, RFTN1, ABHD10, CEP55, NOTUM, CPEB2, H1-10, TMEM59L, SHC2, PMS2, NACAD, BEAN1, TRAF1, COBLL1, KCNMA1, PCNA, OIP5, CTPS1, EFNA3, ZNF25, ARHGAP45, FAM229A, ABLIM2, POPDC1, SIGLEC6, SCG3, IQCN, AFF2, BEX2, RBAK-RBAKDN, NAB2, SMAD6, MORN3, PIP5KL1, ATP8A1, ITGA1, H6PD, ROPN1L, TIPIN, PRELID3A, IFITM10, THBS3, S100A14, GAL3ST1, XBP1, SIX5, RIPPLY3, SMIM10L2A, SLC4A5, MYBL2, CDCA8, NSG1, CLEC11A, PRR19, RAB37, CDC20, CHRNA7, CDC45, APOBEC3D, DHX9, CHAF1B, ONECUT3, CENPS, NT5C1A, NOTCH3, MUC21, HBA1, SLC5A10, MYL6, ZC3H6, MAPK8IP2, SMIM5, GCNT2, SLC35D1, FBXO24, CRYBG2, EPAS1, CNTLN, PDIA2, PLBD1, ARHGAP11A-SCG5, LEMD1, SHC4, ATP8A2, ODAD1, ARSD, RLBP1, SYNE3, ECM1, DNAH1, DCK, UROC1, LCN10, GSN, NABP2, FBLN5, PTPRN2, MCM10, HAT1, TPX2, SERPINA1, ISLR, NEMP1, SLC35F3, ANKRD63, NXPH3, RTKN2, LDLRAD2, MATN3, CHLSN, CENPN, AMN, PARD3B, MCM2, RECQL4, KCNG1, RFC5, ICMT, MPZ, C3orf80, NCAPD2, GOLGA6D, MYO7B, U2AF2, PLK1, SKP2, KRT17, OTUD1, DYNLT4, FPR3, NSMF, H4C14, PAGE2B, GABRP, POLE, SLC22A3, MUC4, DUSP6, CEACAM19, DYNC2I2, SLC1A2, RDM1, PAH, PLEK, SLF2, MAGI2, SLF1, TMA7, B3GALNT1, CXCL14, PRSS35, MDH1B, IRF2BP2, MYH10, STUM, FRMD4B, KIF5A, CHN2, PSMB9, CENPF, FLRT1, KLF11, ZNF695, GPR25, TMSB15C, CGN, CD55, FANCG, KLHL3, IFIT1, MCEMP1, SLC1A5, SNRPG, IFIT3, TEDC2, TAF9B, KL, XYLB, C3orf70, SDK1, KCNS2, APOL2, PTPN7, RGS9, GRK1, MAP1LC3B2, TRIB3, FGFBP1, PPP1R15A, TPSB2, IL32, MTMR8, POLR3K, LRIG1, GEMIN8, USH1C, PLPPR3, PRDX2, CLIP4, USP18, CREB5, VSIG10L, FGR, DIRAS2, AQP3, MPIG6B, FAM107B, MCM8, CEP135, GRM2, CALML3, FSCN2, LEPR, CYRIB, LSM5, RIBC1, MPDU1, WDR76, IL15RA, DLX6, CCDC136, FAM184A, DARS2, HSPE1, SYT7, LARGE2, PPP1R3B, WNT10B, LHB, RNASEH2A, MGST1, C18orf54, ARHGEF26, LDLR, EXOG, LRRC75A, KCNN1, KIAA0513, LMF2, CNTN2, QPRT, PDK2, SPRY1, DNLZ, HMGCS2, TMEM265, CDK8, SYTL3, FAM133A, RHBDL3, CRYL1, SPANXN5, TSPAN32, SORL1, FOXJ1, SRPX, PPIL6, BMERB1, GAMT, FNDC5, TMEM176B, TP53, INHA, SHC1, FAM124A, NPAS1, NPR1, PLK3, CA11, MACROD1, ADARB2, AZU1, MSMO1, COL18A1, COX8A, GNAO1, XKR5, HROB, DEPDC1B, TNFSF10, GALNT16, CHRFAM7A, MXD3, CMKLR2, ROBO4, DOCK11, ZNF521, SLC1A1, USB1, GFRA3, TMEM61, ARMH1, FANCI, COX6B2, BAHCC1, NPHS1, SLC35G1, ILDR2, MTHFR, RGPD3, DOK3, KCNC1, ELOVL6, AKNA, TPSD1, ADORA1, THEMIS2, PTGIR, DAAM2, SPC25, SUSD2, ADRA2C, CAVIN2, DDIAS, PRSS33, NRIP3, RFESD, MLH1, PIF1, FIRRM, AMOTL1, CARS1, MIA2, RIDA, ITGA5, ALS2CL, HYAL1, MFAP3L, C5orf34, PCLAF, PCYT1B, HEPHL1, ZNF724, DZIP1, CAPS, GNB3, UNC5B, NEK2, RAD18, NIBAN1, HLA-DRA, LHX2, CHAC2, STMN1, SLC6A9, EPSTI1, BEST4, NTM, APLP1, MAFB, PATJ, TMEM158, GALNT8, PPFIA4, SAMM50, CCNF, MBNL3, EHMT2, TCOF1, TSHZ2, BTBD19, ZC3H11B, CDT1, MYC, ARRDC4, HNRNPA3, ZNF714, BMP8B, PGC, FBF1, CCDC15, NGFR, DOCK3, CACNA1S, RFC3, BRMS1L, ALG10, MATK, GPR3, DORIP1, EMP1, FABP5, POLR2K, RHBG, GFY, ESAM, MATN2, GPAA1, PPDPF, NUDC, PLCH2, RGS11, KRT39, BDKRB2, POLR2L, TTC29, UHRF1, TPSAB1, NT5E, LOXL2, KLF4, NRROS, HCST, PPP2R1B, ZNF860, TEX19, DISP2, FRAS1, SLC27A1, STON2, AGMAT, SLC2A4RG, AKAP6, ZNF215, SECISBP2, KLF5, CPA5, ZWILCH, PAG1, SCYL3, NEXN, KRT81, ORC1, MT3, PDE4C, CXCR6, DUSP5, KIF23, ODC1, ADPRM, LRMDA, STRC, PIPOX, FUS, CCL26, SEMA5A, INHBC, CENPA, AHNAK, NOX5, LFNG, S1PR5, RUNX1, COL27A1, FAM111A, HERC6, KNL1, CACNA1H, CEND1, MILR1, HAUS1, HCN4, MT1A, LSMEM2, RAB9B, FGF13, MND1, TRAIP, CD300A, E2F5, ALDH16A1, SNRPF, GOLGA8H, PRKAR2B, XG, LYPD1, TEX15, RFLNA, PLPPR2, GINS1, IL16, ZBTB20, SMCO2, LRCOL1, SAXO6, ZNF581, MCTP1, IFITM1, SAMHD1, OR2M3, TMEM255B, MICOS10, LY6G5B, ITGB6, SACK1E, SAA1, CNTFR, PADI1, TAX1BP3, KCNA2, CACNG4, CALM3, THSD1, CHST3, FAM3B, SUSD4, MOB3A, CLIC3, HAAO, TACC3, C19orf73, USH1G, RSL24D1, TUBA1C, PDCL3, TPBG, NRXN2, AADAT, ENC1, UFD1, SLC25A35, CDK15, ACY3, BCL11A, SKA3, TMC4, FGFR2, ALKAL2, HBP1, LCE1E, OGFRL1, ANXA3, CACNB4, KLK3, SP110, ZNF391, ATP6V0E2, BCL2, CD33, LPCAT2, TMEM40, SLC24A4, CDCA5, TMEM178A, TBC1D3I, SLC2A3, C1orf115, SSH1, NXNL2, ASIC4, RPS26, PLXNA2, TTBK1, VSNL1, NWD1, OSGEP, CAPN12, WNT8B, MMS22L, U2AF1, SLFN11, MFNG, SMIM39, CRELD2, GPRIN1, POLR3GL, ATP6V1E2, TUBB, CD7, LMNB1, NCF2, NLRC3, HEY2, BAMBI, ISG15, FANCB, CTSV, MAML3, SLC43A2, DUSP9, LIMS4, RSPH1, CCDC183, ARHGAP32, N4BP3, PRAG1, SPDL1, ZNF341, ADD2, SPAG4, TOPBP1, PBLD, TICAM2, RADIL, KISS1R, SPTSSB, TNNT2, SLC43A3, DPF1, EGR3, SPATA12, MORN2, TNS4, GOLGA6A, TRIM5, ERRFI1, KLF6, PRDM16, GABRQ, MAML2, SPAG5, DBR1, MCF2L, ADAMTS9, FGFRL1, AR, PKIB, COCH, TMC5, IL2RG, TMPRSS4, EFNA4-EFNA3, HECTD2, FUT1, G0S2, IQGAP3, NAT1, KRT6A, TTF2, H2BC18, TMEFF1, CSPG4, PDGFA, WDHD1, CIP2A, DNMT3B, TMPRSS3, SLC5A3, SLC17A7, IL12RB2, CD68, RFX8, SEPTIN9, TRIP13, GDA, GRAP, EXO5, TRIM71, E2F8, UGT1A4, LAMA5, ACRBP, WNT10A, OSBPL5, EIF4EBP3, DDR1, BOLA3, ABTB3, SP140L, MAP6D1, MLXIPL, AURKC, BCL2L12, PRR15, DNHD1, PASK, CACNA1C, LMNTD2, INSIG1, SPOCK1, MNS1, HS3ST3B1, ESPL1, CALB2, KRT15, DNAJA4, TMC1, TIAM2, DHFR, LIG1, CMBL, SOX8, DUSP13A, GSTA4, ADCY4, GDF15, TTK, DEPP1, LRRC40, FGF20, ERAP2, ESPN, TM6SF2, FGF19, TEX22, ZNF530, TENM1, MEGF11, CLIC5, ABTB1, ERO1A, CALY, NOL12, KRT86, TIMELESS, TMEM14A, HOMER2, SOSTDC1, MAT1A, FOXQ1, SLC52A1, ABCG1, SPC24, SYT1, TMEM150A, SHD, NDUFAF8, TREM1, SERINC5, REEP1, PSMC3, HDAC4, NFASC, TNS1, EFNA5, ACSM3, TPH1, SESTD1, GGT1, SLC16A12, STOM, CCNB1, TEDC1, DKK3, PDGFB, LIPG, ENTPD8, MKI67, SLC39A10, LDLRAD4, ANKRD37, MRPS6, TMEM151A, OTULINL, LSM3, CLTB, TMEM120A, CAMKK1, TNIK, GAA, PPP1R35, MFSD2A, MMP11, YPEL2, TKT, LRRC10B, WNT11, TMC8, HKDC1, CD6, ILDR1, ANXA8L1, CCNE2, AMN1, B4GALNT3, PMFBP1, COL4A1, POLQ, IFIT2, CDK5, ZNF442, CKAP2L, CAMK1, LYPD3, SSTR5, NUP62CL, GNG7, NDUFB9, GCNT1, PAK6, SERPINA5, DHRS12, CHTF18, HYLS1, SENP1, SMPDL3A, KYAT1, SYNE1, DIAPH2, RRM1, ITGA2, SFT2D3, SFXN2, UPK3B, PEDS1-UBE2V1, HMGCS1, TUBB2A, KIF26B, PGAM2, SOX4, RACGAP1, P2RX1, PPARA, HELLS, KLHL13, SPRY4, KCNAB3, TXNIP, CLEC18C, ZNF862, HHIPL1, MAGEB6, PECAM1, ZNF467, ZNF114, UBC, PLAT, PDXP, EMC10, ADAM23, ATP2B2, BATF3, BRWD3, SLC26A5, KANK4, DNMT1, CHURC1-FNTB, GABRD, MOK, ISL1, SEC61A2, HPCAL1, NFIL3, PDSS1, MVD, CRYAB, DSC2, SC5D, CR2, MICAL2, A2M, HCFC2, OLIG1, NDRG1, MPP2, PDK4, CFL2, MUC12, TSNAXIP1, ANKH, CCDC146, NKX1-2, SYT13, NPAS2, DBH, PLEKHG1, RCBTB2, NAPA, FBXO43, SOCS1, GABRR2, MYH7B, IGDCC4, HS3ST3A1, LAMB2, PTCH1, KLK5, GBX2, CCND1, H2AZ2, KRT5, ENTREP2, CDC25A, PKD1L2, PCK1, CATSPERZ, CMPK2, CEBPB, PSORS1C2, CDA, GPRASP3, RDH5, MROH7, CAMK1D, JPH3, KLF12, FBXO16, RXFP4, FAABTP, ANKRD6, BTBD16, TTYH1, PYROXD1, MAP3K15, CBY2, CCRL2, GBE1, GPX5, INCENP, BIRC5, CNIH2, IBTK, CCDC74A, PBK, ATP5MC1, ACADL, SOX2, CCP110, KRT6B, LCTL, TERT, WNT9A, AANAT, NCAPD3, ANGPTL4, HEATR4, DEPTOR, PNPLA7, SPON1, ESCO2, EPB41L4A, COLEC10, ZBP1, PCDHGB5, HAPLN2, LPL, BRCA2, SNRPC, LRRC43, ZNF775, OXCT1, PLCB1, CCDC77, ANKRD29, NBPF6, ZNF185, SLIT1, ARSG, SAXO3, CACNA1E, GTSE1, DUSP8, SATB2, C1QTNF3, NCALD, RAD51, ANAPC15, CDC42EP5, BUB1B, GPR20, WIPI1, DACT3, CYP4F3, SLC38A2, GADD45B, KCNH8, KANK2, BBC3, SASS6, PSMC3IP, KCNJ1, EDA, CNTD1, RIMS4, ANO4, PTH1R, SULT2B1, SERF1A, TSPAN33, CPXM2, GREP1, ANXA1, H2AC6, PTP4A3, RNASEH2C, ERI1, ITGB2, HMGN2, NMU, MEA1, HES2, ALX4, COX19, FAM156A, ALOX5AP, NEURL3, XPNPEP2, CHST2, AURKB, SYK, ZNF678, FIBCD1, CIT, LIMCH1, C1QTNF2, DAB2, ASPSCR1, NOS3, SYT15, COL6A1, ARG2, BNC2, TRAPPC6A, BORCS8, ATF3, EML2, EPS8L3, EGR2, KLK4, HMGCR, ADAMTSL2, BARX2, NDC80, SLFN5, ASNS, PSAPL1, TNFRSF10C, LYPD5, SCN4A, THAP10, CDH24, TRIB2, RNF213, KCTD11, CHRNB2, PROCR, RAD51AP1, FBXL20, RFC2, UCP2, ATG16L2, GPR160, MYL9, RRAS, TP53I3, CEBPG, KRTAP3-1, CCDC92B, CALCOCO1, EXO1, ACVRL1, ZNF618, BMP6, RANBP1, CCDC116, BIRC3, TLR2, JRK, DISP3, RTP3, MSX1, WDR62, CYP51A1, HPSE, FANCD2, NTSR1, C3AR1, E2F7, ASF1B, CKAP2, SLC26A8, JOSD2, NABP1, ADM2, TLE2, PIK3AP1, XYLT1, INKA1, CHAC1, CDC25C, IGFBP3, H3-7, SCARA3, PCSK5, KIF11, NT5DC2, MTBP, TSNARE1, H2BC17, C1orf116, POLR2F, TP73, IGFN1, ZNF214, ACER2, ZDHHC9, SREBF2, ERICH5, MT1X, AUH, OAS3, PSD3, DNAJC9, PHLDA1, PAX8, CGNL1, SASH3, AKAP5, GARIN2, SDHAF4, SKIDA1, KLF13, LGI3, MAPT, FUT2, ANPEP, GPRIN2, SEPTIN5, DDTL, PYCR1, HOXC12, IMMP2L, SPMIP1, OSGEPL1, CTIF, CSGALNACT1, ITGAE, GRAPL, CCNB2, FYN, CDK18, DRC2, ATP13A2, DZIP1L, KIF24, MARK1, H1-0, PCLO, SLC16A14, LIMS1, B3GALT5, KDM7A, PLB1, PRPH, BRD8, KLHDC8B, TRAPPC9, FANCM, PARP2, LIF, KIF2C, CADM1, LRRC46, MAN1A1, ERFE, PARP9, CIMAP1B, RBM43, SKA1, ABCC3, NPIPA5, TFF1, POP1, SLC11A1, NPFFR1, ZNF717, LPXN, CCDC18, SMIM14, HSP90AA1, COLQ, PHYKPL, GDAP1, TMEM121, POLE2, SH3RF3, KIF20A, AVIL, ZNF558, LRRC4B, AOC2, VENTX, FOXA2, DKK4, EPHX2, SERPINB8, EGLN3, CENPU, CABLES2, CASTOR1, ZNF512B, GGACT, SLC15A1, FGF23, MUC2, ZNF397, PKHD1, SORBS2, MERTK, SNRNP25, MX1, VWA5A, KLHL14, LYNX1, CREG2, DNA2, ABCA4, PSTPIP1, DHRS11, PRRX1, WHRN, BICDL2, THBS1, LRRC15, ACOXL, SNTB1, MANEAL, MAD2L1, GTF2IRD1, PRUNE2, SAC3D1, TSHZ3, KLK7, SARDH, HCRTR1, CLIP2, JAG1, FAAH2, RASGRP1, NPNT, VEPH1, HERC5, CORO1A, DLGAP1, PRKCB, MMP19, APOBR, HVCN1, NRGN, KIF22, GLDN, NAA40, HBA2, CPNE5, CACNB1, ITPKC, PPFIBP2, TNFSF14, DUSP13B, HJURP, RPA3, TRPM8, SERHL2, CLDN1, KIT, RTN4RL1, SOX30, TESC, IL36G, TENM4, LIMS3, AGAP1, SYNE4, KIF15, DLEC1, GNG2, INSRR, FOXM1, MIF4GD, MID1IP1, PRDM12, TBXA2R, BSN, CRB2, GAREM2, SEMA3G, ATXN1, TIPE3, NUAK1, IFI30, TFDP1, SYCE2, CCDC74B, PPIH, TCEA3, SLC7A1, ATP8B1, COPZ2, BACE2, LGR6, ATP2C2, PPP1R1B, PKMYT1, HBE1, E2F2, WFDC3, TUBB4B, ASS1, AK7, CDC7, EPHA4, KLHL24, LIN54, UBXN10, EPPK1, POP5, LAMB3, CTSO, LARP1B, KLK11, PGK1, SPSB4, ARL6IP1, HAS2, BHLHE40, ARHGEF9, OPN3, PGBD5, ETFBKMT, STIL, CALML6, LYRM9, MMRN2, AGPAT4, APOL1, IRX3, TBL1X, RASL10A, CFAP74, KLK10, C1QL1, TLR6, FPGT-TNNI3K, RORC, PAQR6, CCDC149, TMC6, CCNI2, ZNF469, PLAAT3, MCM5, RAD54L, LGI4, SSX2IP, CST4, ANGPTL2, PLIN2, POLA2, ANXA8, NREP, TCAF2, IGSF9B, HOXD8, PRC1, CDH13, FGF21, DDAH1, SESN2, NEDD9, TREM2, NRN1, LRATD1, SULT1A3, CYP24A1, SAT1, C2CD3, SAA2, MEFV, CCNA2, LSP1, CLDN4, JAK3, ZWINT, BAIAP3, TMTC2, TMEM151B, KIF20B, APBB1, PRR11, IL2RB, GLP1R, GRM8, LAMP3, TINCR, TCEAL3, C11orf71, RBPMS, CHRND, POLE4, NCAPG, MYOM1, NEK8, ULBP1, CDHR1, RIBC2, SSC5D, COXFA4L2, PCDHB9, PTGER2, HAO2, DTX4, GPR137C, LRRCC1, MAP1B, MRC2, ASPDH, POLD3, GPA33, SUV39H1, MCM3, NEIL3, SORCS2, NCAM1, TTLL1, TLX1, C1orf53, POP7, FGD3, TNFRSF14, PLEKHG4B, ITGB4, IGLON5, SLC5A1, MCM4, GPD2, RAB11FIP4, BRIP1, PTPRG, CLDN3, AVPR1B, TVP23C, C3, ICA1, ITGA10, PFKFB4, LDLRAD1, C1QTNF5, HENMT1, IRF8, FANCA, TREX2, SERGEF, TSC22D1, SLCO4A1, TMEM106C, SMC1A, SLC7A11, TM4SF5, PSMD2, HASPIN, ZNF821, AARS1, RRM2, TELO2, IL3RA, KIF18B, ALCAM, SPA17, MACC1, NUSAP1, AS3MT, STC2, ZNF519, HSPH1, ZBTB8B, DACT2, PRIM1, F10, ASPM, PDE11A, P4HA3, PPP5C, SATB1, LRRC17, HSPA2, GNLY, RNF128, IFT22, SPOCK2, PIDD1, LCP2, ERCC6L, CBX4, CDCA2, WDR77, GPR35, ZNF233, IL21R, PBX1, SDK2, RAD21L1, INHBE, TMEM107, AKR1C2, SKA2, SLC13A3, SYT12, TAMALIN, STMND1, PAXX, PRKCA, ADAMTS17, SLC16A9, MYBPC2, DPY19L2, FGFBP3, VDAC3, XPOT, SAAL1, NR1D1, LNX1, MLLT11, SYCP2, DYNC2I1, CPNE8, PCDHB14, PSAT1, HERPUD1, ATOH8, SNAP25, DMGDH, SFXN5, FRMPD3, SPATA33, SERPINI1, RNF125, WSCD1, C1orf167, CLYBL, CPM, RNASE4, BEND6, SGO1, BHLHE41, KCTD18, LRATD2, TCP11L2, B4GALNT4, ATAD5, RMI1, CLEC2D, SFXN3, CDKN1C, FGD1, ERBIN, NMB, GOLGA6L7, SSTR3, CA12, TONSL, SCN3B, PACSIN1, PDGFRL, BKGD, DDX11, ACBD7, APBB2, ASL, LTK, NEK5, DYRK2, SPRYD3, GEN1, RAB7B, SLC8A3, PLCL2, ARFGEF3, CLMP, SPATA18, SLC16A5, EDN3, ST3GAL1, TLE4, IRS1, COX7B2, NTF3, SYT2, PRIM2, RASA4, SMO, SFRP5, IFT140, BANF1, DDIT3, CREBRF, ZNF878, ARHGAP25, CEACAM21, FGD5, PDZD2, ZNF326, DMC1, ZDHHC22, SNCB, TAP2, XRCC2, KIZ, FLVCR2, MUC16, VWA5B2, TNFRSF19, AMDHD1, RHBDD1, ENDOU, CLSPN, DBF4B, MMP17, AP3B2, ABCC2, PRTFDC1, BTG1, KIF14, FHL1, PTPRH, MUC20, NOG, CENPO, CCDC33, FHIP1A, PCBP3, LAMC3, COL4A3, ISG20, MAGIX, ZDHHC12, GALNT18, XDH, P4HA1, APAF1, DYNC1I1, MRPS11, CHST15, LENG9, PCP2, HAUS8, LRRC55, INSYN1, GUCA1B, NRG4, SMURF2, YPEL4, DONSON, PBXIP1, TUBB4A, DMBX1, H2BC26, MYLK4, GPX3, GALNT6, CAPN8, LIAT1, PARD3, MEGF6, NIPAL1, TYMS, DLGAP5, EME1, SCD, RAP2B, KLHL31, B3GALT4, TROAP, CCDC170, COPS8, GTF3C6, CCL24, AARS2, KCNH3, MPZL2, FAM178B, SLC39A11, STRIP2, ST6GAL1, SCAPER, RASGRP3, GINS2, CNN3, PROX2, SLC30A10, TAGLN3, GINS3, DNAJB9, DDX60, CCN1, SHCBP1, CD8B2, TTLL6, NIPSNAP2, NTNG2, RGCC, HOXC5, ZMYND10, FAM86B1, KCNE3, EML1, CACNG6, HSD11B1, TCF19, ZNF516, S100A9, CHRNA6, ADRA1B, TRIM3, DNAJA1, PDCD1, TRIM73, VANGL2, IL20RB, BRCA1, FAM13A, GALNT3, KRCC1, NDUFB3, ST6GALNAC2, STC1, KPNA2, PITPNC1, UCN2, TMEM231, FFAR4, CA9, ADRA1D, SMC2, PXMP2, AP2S1, TMEM200A, VSTM1, RAB39A, CLDN9, GCAT, SLC29A2, IL11, GAL, UBE2T, PDLIM4, SMTNL2, MINDY4, CEMIP, DBX1, LTB4R, MYO15A, SEMA4G, AMOT, NFILZ, ITGB8, TUBA1B, PTPN22, ANG, MVP, RAB39B, DSCC1, KREMEN1, CENPW, SYN1, TMEM140, CRYBA2, WBP2NL, HID1, TNFSF13, DSN1, DCST2, BCL11B, PAEP, GRIK4, GINS4, C21orf58, PYCR3, ATP12A, SEC31B, WRAP53, THOP1, GET1-SH3BGR, PTHLH, ALYREF, LMF1, CPA4, FZD10, TLE1, MYBL1, SLIT3, NR4A2, ALPK1, ZNF438, LZTS3, TACSTD2, LOXL3, WFDC10B, DDX60L, FOXL1, ZNF713, SLCO4C1, FAM111B, RGS16, SLC16A4, SIVA1, CENPK, GOLGA6C, CTH, KCNJ11, ACTL8, HSD17B7, P2RX7, KLK1, NUF2, KICS2, CD58, CEL, KRT75, DTL, CDK1, TSLP, H2BC11, SNX9, PTAFR, MANSC4, PALD1, CDCA3, ARL4A, UCN, PKN3, CACNA1B, ARHGAP22, VWA2, LILRA2, PRX, ELAPOR1
